Paper: PMC11254535
Gene lists read by software from the paper's tables and supplementary files (Rummagene). Names were converted to human gene symbols, whatever the organism studied; row order is not kept.

Column: main.nxml-Table_3-Genes
Genes (6): FASN, PNPLA2, SCD, SLC27A5, DGAT2, HMGCR
